Gene lists read by software from the paper's tables and supplementary files (Rummagene). Names were converted to human gene symbols, whatever the organism studied; row order is not kept.

Genes (6): DENND3 GRINA IRF8 PARP10 PLEC UBASH3B
Column: fimmu-10-00488.nxml--MS_risk_SNPs_including_SNPs_in_LD_region
Caption: PARP10, GRINA all show stable high expression levels with only modest regulation by stimulation (**Table 4**)  The gene near SE regions that overlap with MS risk SNPsGeneUBASH3BIRF8PLECPARP10GRINA0.5603835−0.5071387DENND3

Genes (429): ABHD2 ABHD4 ABR ACLY ACOX1 ACTB ACTN1 ACTN4 ADD1 ADGRE2 ADNP AFF4 AGO1 AHCTF1 AKAP13 AKIRIN2 ALOX5 AMPD2 ANKRD11 ANKRD17 ANKS1A ANPEP ANTXR2 AOC2 AP1G1 APAF1 APBB1IP APLP2 APOBR ARAP1 ARAP3 AREL1 ARF3 ARHGAP1 ARHGAP25 ARHGAP26 ARHGAP9 ARHGEF2 ARID1A ARID1B ASAP1 ATF7IP ATP6V1A ATP6V1B2 ATXN1L ATXN2 B4GALT5 BASP1 BAZ2A BCL6 BCOR BCORL1 BHLHE40 BICRAL BPTF BRD3 BRD4 BRPF3 BTG1 C5AR1 C6orf89 CALCOCO1 CAMTA2 CASC3 CASS4 CBL CCNG2 CCNK CD93 CDK12 CDK19 CEBPB CELF2 CHD8 CHERP CHST11 CHST15 CLASP1 CMIP CNOT1 CNOT3 CPPED1 CPSF7 CREBBP CRISPLD2 CRKL CSAD CSF2RB CSF3R CSNK1D CTCF CTDSP2 CXCR2 DCAF7 DENND3 DENND5A DHTKD1 DHX8 DICER1 DIP2B DNAJC13 DOCK2 DOCK5 DOCK8 DOP1B DPF2 E2F3 ECE1 ELL ELMO1 ELMO2 EMSY EP300 EPS15L1 ETS2 F11R FAM120B FAM193A FAR2 FGR FLII FLOT2 FMNL1 FNBP1 FOS FOSL2 FOXJ2 FOXJ3 FOXN3 FPR2 FRMD8 G6PD GAB1 GAB2 GAK GAPVD1 GAS7 GATAD2A GATAD2B GBF1 GDI1 GGA3 GIGYF2 GLB1 GLT1D1 GMIP GNAI2 GNB1 GRB2 HGS HIPK1 HIPK2 HIPK3 HIVEP1 HNRNPUL1 HNRNPUL2 HSPA1A HYCC2 IGF2R IL17RA IL6R INPP5D IQGAP1 IQSEC1 ITGA5 ITGAM ITGB2 ITPK1 ITPRIP JAK1 JARID2 KAT6A KCNMB3 KDM2A KDM3B KDM5A KDM5B KDM6B KIAA0513 KIDINS220 KLF13 KLF2 KMT2C KPNB1 LAMP1 LAMP2 LARP4B LASP1 LCP1 LILRA1 LILRB2 LITAF LPIN2 LRRFIP1 LYN MAML1 MAML3 MAN2A2 MAN2B2 MANSC1 MAP2K1 MAP3K5 MAP7D1 MARF1 MARK2 MAST3 MBD6 MBOAT7 MBP MED1 MED12 MED13L MEF2D MEFV MGAM MGRN1 MIDEAS MINDY1 MKNK2 MNT MOB3A MRTFA MSN MTMR3 MXD1 MYADM MYH9 MYO1F MYO9B N4BP1 NADK NBEAL2 NBR1 NCOA1 NCOA2 NCOA6 NCOR1 NCSTN NDE1 NDEL1 NEDD9 NHS NHSL2 NIBAN1 NIPBL NOTCH1 NOTCH2 NSD1 NUAK2 NUMB NUP153 NUP98 OS9 OSBPL2 OTUD5 PACSIN2 PAK2 PARP4 PCBP1 PDPK1 PELI2 PHF2 PHF20 PHF21A PHF3 PIK3CB PIK3CD PIK3CG PIK3R4 PIK3R5 PILRA PITPNA PLCB2 PLCG2 PLEKHG3 PLEKHM1 PLXNC1 POLR2A PPFIA1 PPP1R10 PPP4R1 PPTC7 PREX1 PRKACA PRKAR1A PRKCD PRMT2IP PRR14L PRRC2A PRRC2C PTPRE PTPRJ PXN RAB11FIP1 RAB5C RAC1 RAC2 RAF1 RAP1GAP2 RAPGEF2 RARA RASGRP4 RASSF2 RASSF5 RBM23 RCOR1 REPS2 RERE RIPOR1 RNF145 RNF149 RNF44 RREB1 RUBCNL RXRA SAMD4B SAP130 SCAF8 SDE2 SEC14L1 SEC16A SEC23B SEC24B SEMA4A SEMA4B SEMA4D SETD1B SETD2 SETX SF3A1 SH2B3 SH2D3C SH3KBP1 SIGLEC9 SIK3 SIN3A SIPA1L1 SIRPA SKI SLC12A6 SLC15A4 SLC16A3 SLC22A1 SLC43A2 SLC44A2 SLC45A4 SLC9A1 SLCO3A1 SMAP2 SNX27 SON SORL1 SP1 SP2 SPAG9 SPEN SRCAP SRSF4 SSH1 SSH2 STAT3 STAT6 STAU1 STK10 STK40 SULF2 SUSD6 SVIL TACC1 TADA2B TAF4 TAOK3 TBL1X TET3 TFE3 TIMP2 TLE3 TLE4 TLN1 TMCC3 TMEM43 TMEM88 TNFAIP2 TNFRSF1A TNFRSF1B TOP1 TP53BP2 TRAK1 TRIM8 TRPC4AP TXNRD1 TYK2 UBA1 UBE4B UBN1 ULK1 UNC13D UPF1 USF3 USP22 USP32 USP9X VAV1 VPS37C WAS WASF2 WDTC1 WNK1 WWP2 XPC XPO6 XYLT1 YWHAB ZC3H4 ZC3H7A ZFAND3 ZFHX3 ZFP36 ZFP36L2 ZFYVE1 ZMIZ1 ZNF217 ZNF592 ZNF609 ZNF652 ZNF746 ZSWIM8 ZYX ZZEF1
Column: Table_1.XLSX-Genelist-ZMIZ1_gene_set
Caption: data (SRA format), from the NCBI Gene Expression Omnibus (GEO) database (Table 1 and **Table S1**)  Control and hormone-stimulated ChIP-seq data  Click here for additional data file

Genes (74): ADORA3 AIM2 B2M BCL6 CARD11 CCR1 CCR2 CD14 CD1D CD274 CD28 CD38 CD46 CDKN1A CORO1A CSK CTSB CTSK CTSS CXCL8 DUSP6 EDN2 ELMO1 FOXF1 FYB1 GPR183 GRB2 HLX IFI16 IGF1 IKZF1 IL12B IL33 IL6 IL6R IL6ST ITGB2 ITPR2 LAT2 LCP2 LGMN LYN LYST MAP3K1 MAPK3 MAPKAPK2 MR1 MYO10 NCK2 NFKBIA OTULIN PDCD1LG2 PLA2G7 PLCG2 PNP PRDM1 PRKCD PRKCH PRKCQ PTK2B RICTOR SHH SYK TAB2 TGFB2 THBS4 THEMIS2 TLR5 TNFRSF14 TNIP2 VAV3 VCAM1 VEGFA ZC3HAV1
Column: Table_1.XLSX-VSEPSE_ImmuneSys-GREAT_version_3_0_0_VSE_genes_enriched_in_positive_regulation_of_immune_system_process
Caption: data (SRA format), from the NCBI Gene Expression Omnibus (GEO) database (Table 1 and **Table S1**)  Control and hormone-stimulated ChIP-seq data  Click here for additional data file

Genes (33): ADORA3 AIM2 B2M CCR2 CD274 CD28 CDKN1A CORO1A CSK CTSB CTSK CTSS DUSP6 ELMO1 FYB1 HLX IFI16 IGF1 IL12B ITGB2 LYN MAPK3 MYO10 OTULIN PNP PTK2B RICTOR SYK TAB2 TGFB2 THBS4 TLR5 VAV3
Column: Table_1.XLSX-VSEPSE_ImmuneSys-Unnamed_10
Caption: data (SRA format), from the NCBI Gene Expression Omnibus (GEO) database (Table 1 and **Table S1**)  Control and hormone-stimulated ChIP-seq data  Click here for additional data file

Genes (12): CCR1 CD1D CD46 EDN2 IL6R LCP2 LYST MR1 PDCD1LG2 PLCG2 PRDM1 PRKCD
Column: Table_1.XLSX-VSEPSE_ImmuneSys-Unnamed_11
Caption: data (SRA format), from the NCBI Gene Expression Omnibus (GEO) database (Table 1 and **Table S1**)  Control and hormone-stimulated ChIP-seq data  Click here for additional data file

Genes (29): BCL6 CARD11 CD14 CD38 CXCL8 FOXF1 GPR183 GRB2 IKZF1 IL33 IL6 IL6ST ITPR2 LAT2 LGMN MAP3K1 MAPKAPK2 NCK2 NFKBIA PLA2G7 PRKCH PRKCQ SHH THEMIS2 TNFRSF14 TNIP2 VCAM1 VEGFA ZC3HAV1
Column: Table_1.XLSX-VSEPSE_ImmuneSys-Unnamed_12
Caption: data (SRA format), from the NCBI Gene Expression Omnibus (GEO) database (Table 1 and **Table S1**)  Control and hormone-stimulated ChIP-seq data  Click here for additional data file

Paper: PMC6433938
